Paper: PMC9000960
Gene lists read by software from the paper's tables and supplementary files (Rummagene). Names were converted to human gene symbols, whatever the organism studied; row order is not kept.

Column: elife-75668-fig11-data2.xlsx-TS_up-external_gene_name
Caption: (Figure 11A, Figure 11—source data 1) and the KO2 libraries against mock (Figure 11B, **Figure 11—source data 2**)  Host differential gene expression in KO2 vs. mock at 12 hr post-infection (hpi).Table as described for Figure 11—source data 1
Genes (16): CCN1 GADD45B ARRDC3 ELF3 CCNL1 KLF10 CLK4 DUSP1 JUN LDLR FLNB HES1 NFKBIZ NEDD9 BHLHE40 PTBP2

Column: elife-75668-fig11-data2.xlsx-TE_up-external_gene_name
Genes (14): SURF1 C3orf52 C6orf120 RIIAD1 DYRK2 TAPBP INHBA APOBEC3C SLC11A1 NKX2-2 MNT DPM3 VKORC1 KCNN3

Column: elife-75668-fig11-data2.xlsx-TE_down-external_gene_name
Genes (43): ELAC2 CAD ELF3 MYC RRP12 FXR2 ATF7IP2 JUN FLNC ZNF627 ID1 COL7A1 GADD45B AKAP17A CLK1 NEDD9 ITGB2 TBX2 COL4A2 CCN1 KLF10 HES1 ARRDC3 PLEC WFS1 DBN1 CCNL1 ID3 LDLR DUSP1 WDR91 COL5A1 PLEKHG3 NFKBIZ GDF15 CLK4 FLNB FLRT3 BHLHE40 PTBP2 TIPARP TBCK COL4A1

Column: elife-75668-fig11-data1.xlsx-TS_up-external_gene_name
Caption: First, we compared the WT libraries against mock (Figure 11A, **Figure 11—source data 1**)  Host differential gene expression in WT vs. mock at 12 hr post-infection (hpi).Sheets 1–3: differential transcription analysis. Significantly upregulated and downregulated genes are shown in sheets 1 (‘TS_up’) and 2 (‘TS_down’), respectively, while sheet 3 (‘TS_full’) shows the results for all genes included in the analysis. The columns ‘baseMean’, ‘log2FoldChange’, ‘lfcSE’, ‘stat’, ‘pvalue’, and ‘padj’ are as described in the DESeq2 documentation. The ‘gene_ID’ column gives the ensembl gene ID, and the ‘external_gene_name’ and ‘wikigene_description’ columns give the name and description associated with these gene IDs. The ‘p_adj_final’ column gives the final false discovery rate (FDR)-corrected p-values that were used to make the volcano plots and to determine significance (while ‘p_final’ gives the counterpart before correction for multiple testing). Where p-value histograms were anti-conservative (WT vs. mock and KO2 vs. mock), ‘p_adj_final’ and ‘p_final’ are the same as ‘padj’ and ‘pvalue’, respectively. For KO2 vs. WT, the p-value histogram was conservative, so p-values were corrected using fdrtool to generate the values in ‘p_adj_final’ and ‘p_final’ (qval and pval from the fdrtool output, respectively). Columns entitled with library names contain the read counts for each gene in that library, generated using HTSeq and normalised for library size using DESeq2. Sheets 4–6: differential translation efficiency (TE) analysis. Significantly upregulated and downregulated genes are shown in sheets 4 (‘TE_up’) and 5 (‘TE_down’), respectively, while sheet 6 (‘TE_full’) shows the results for all genes included in the analysis. The columns ‘log2FC_TE_final’, ‘pvalue_final’, ‘pvalue.adjust’, ‘log2FC_TE_v1’, ‘pvalue_v1’, ‘WT_log2TE’, ‘mock_log2TE’, ‘log2FC_TE_v2’, and ‘pvalue_v2’ are as described in the xtail documentation (where ‘log2FC_TE_final’ and ‘pvalue.adjust’ are the final values used to make the volcano plots and determine significance). Columns entitled with library names contain the read counts for each gene in that library, generated using HTSeq and normalised for library size using DESeq2 (which formed the input for xtail). Sheets 7–10: GO term enrichment analysis. Lists of significantly differentially expressed genes from sheets 1, 2, 4, and 5 were used as input for DAVID to determine whether any GO terms associated with these genes were significantly enriched. All columns are as described in the DAVID documentation for ‘functional annotation chart report’
Genes (46): ATF3 JUNB NEDD9 FASN GDF15 AMOTL2 TIPARP FLNC SERPINE1 MYC EPHA2 ANKRD1 JUN COL4A2 GADD45B DNAJB1 DUSP1 CCN1 RIMS2 NFKBIZ ID3 PLEC PLK2 DYNC1H1 CLK4 NR4A1 MYH9 KLF6 PFKFB3 IP6K3 JARID2 BHLHE40 FLNB CCNL1 ITPKB FLNA ARRDC3 RHOB LDLR KLF10 ELF3 CSRNP1 TSC22D2 HES1 FN1 ID1

Column: elife-75668-fig11-data1.xlsx-TE_up-external_gene_name
Genes (15): NDUFA13 IGFBP5 ACP1 PRR36 STARD4 UBE2L6 TMEM72 TSPAN13 TAPBP MPDU1 EID1 POLR2F CDKN1A CHLSN PRKAA2

Column: elife-75668-fig11-data1.xlsx-TE_down-external_gene_name
Genes (49): EDN2 ELF3 COL4A1 TIPARP COL5A1 BHLHE40 PLEC POLRMT JUNB COL4A2 ID2 PLEKHA7 GDF15 CCNL1 DBN1 ITGB2 PTK7 ARRDC3 TXNIP REPS1 PLCG1 DUSP1 HES1 ID1 JUN MT-ND1 KIF2C FLNC MARK3 RAE1 H2BC3 MYH9 FN1 FLNB COL5A2 FLNA FGD3 PTBP2 H2AC4 WDR91 ID3 TCF12 FXR2 GADD45B FASN H2BC18 NEDD9 KLF10 SLC38A10

Column: elife-75668-fig11-data3.xlsx-TS_down-external_gene_name
Caption: to investigate the effects of the nsp2 frameshift products, nsp2TF and nsp2N (Figure 11C, **Figure 11—source data 3**)  Host differential gene expression in KO2 vs. WT at 12 hr post-infection (hpi).Table as described for Figure 11—source data 1
Genes (8): ATF3 JUN DUSP1 GDF15 SERPINE1 HES1 DNAJB1 NR4A1
